Paper: PMC6050977
Source: Rummagene, which extracts columns of genes from supplementary tables. Genes are given as human symbols even where the study used another organism, and not in the table's order.

Column: v1.xml-Table_2-Unnamed_0
Genes (10): RUNX1 PIK3CA TP53 GATA3 CDH1 MAP3K1 AKT1 MAP2K4 TGFBR2 PTEN

Column: v1.xml-Table_3-Unnamed_0
Genes (20): NOTCH2 MAP2K4 NOTCH3 TSC2 HNF1A LRP1 GNAS ERBB2 NFKB2 NOTCH1 NF1 IL6R CREBBP SMARCA4 FGFR3 ZNF536 GATA3 CPAMD8 CSMD1 FGFR1
